Source: Rummagene, which extracts columns of genes from supplementary tables. Genes are given as human symbols even where the study used another organism, and not in the table's order.

Genes (7): CCL2, IL2, CRP, SOD1, IL6, IL10, TNF
Column: fnut-12-1542184.nxml-TABLE_4-Outcomes

Paper: PMC12104767
